Paper: PMC7694553
Source: Rummagene, which extracts columns of genes from supplementary tables. Genes are given as human symbols even where the study used another organism, and not in the table's order.

Column: peerj-08-9704-s001.xlsx-Selected_pairs-Gene
Caption: DEMs and 251 target genes, which were used for constructing the miRNA–target regulatory network (**Table S1**)  miRNA–target gene interaction pairs  Click here for additional data file
Genes (251): ABTB3 ACSL4 ACSS1 AFF4 AK4 AKAP7 AMER1 ANAPC1 ANKRD40 ANKRD49 ANKRD52 APBB2 API5 ARX ASB13 ATF6 ATL2 ATP8A1 BLTP3A BMPER BRCA1 C11orf87 CACNB2 CACNG4 CAMK2D CAMK2N2 CASC3 CCAR2 CCND1 CCNJL CDC40 CDC42BPB CDK9 CDS2 CEP85 CERS3 CLASP2 CLCN3 COLGALT2 COXFA4 CREBRF CREG1 CTDSPL2 CTNND2 CWC25 CYP7B1 DAZAP1 DCP2 DDX28 DPYSL2 DTNA DUSP19 DYRK1A EIF4EBP2 EIF5 ELAVL1 ELFN2 ELMOD1 ELOC ELOVL4 EPC2 FAM120C FAM8A1 FOXO1 FZD3 FZD4 GABBR2 GATAD2B GGNBP2 GIGYF1 GLRA2 GLS GPR180 GRIN2A GRM4 GSK3B GXYLT1 H3-3B HBEGF HDAC4 HERPUD2 HIPK2 HLF HOXA5 HSBP1 HSDL1 HTR1D HTRA1 IDE IGF2BP1 IGFBP7 INSC IPO7 IRAK3 ITM2B JARID2 JAZF1 JMJD6 KAT6A KCNA1 KDELR2 KDM7A KHDRBS3 KIAA0319L KIF6 KLF13 KLF9 KPNA4 KRT24 LASP1 LBH LCOR LDLRAD4 LITAF LRP6 LRRC59 MAN2A2 MAP1B MAP3K1 MAP3K13 MAP3K7 MAP4K5 MBD2 MEF2D MEGF11 MLEC MLXIP MTCL2 MTFR1 MYO5A NAA15 NAGA NCOA6 NEK7 NFAT5 NKAIN2 NR3C2 NR4A3 NRIP3 NUFIP2 NUMB NUP133 NWD2 PABIR1 PAPPA PARS2 PAX9 PDGFRA PELI1 PEX5 PHF2 PHF6 PHOX2B PIP4K2B PJA2 PKHD1 PLXNA2 PLXNA4 POU2F1 PPP1R2 PPP1R9A PPP2R1B PPP2R2A PPP3CA PPP6C PPP6R3 PRELID3B PRLR PRP4K PRSS12 PTGER4 PTGFRN PTPN1 PURB QKI RAB14 RALA RAPH1 RASA1 RBFOX1 RELN RETREG1 RHBDL3 RHOBTB1 RIMS3 RIOK3 RIT1 RNF144A RNF38 RSBN1 SATB2 SDC4 SEC24A SEPHS1 SH2D1A SH3KBP1 SHE SLC16A2 SLC1A2 SLC24A3 SLC2A4 SLC39A10 SLC5A3 SLC6A6 SLC71A1 SMARCC1 SOD1 SOX11 SP1 SPRED1 SPTY2D1 STIMATE STK40 STRIP2 STX12 SYNJ2 TAL1 TAOK1 TBC1D12 TBX19 TEX261 TFRC TM9SF3 TMED10 TMEM161B TMEM164 TMF1 TMOD2 TRAM2 TRIB1 TRIM37 TRIM9 TRMT1L TSN TTBK1 UBE2K UBE2O UBXN4 USF3 VAPB VGLL3 VPS26B VTI1A VWA8 WDR82 YLPM1 YWHAE ZFPM2 ZIC4 ZNF81 ZSWIM6

Column: peerj-08-9704-s004.xlsx-Sheet1-names
Caption: NR3C2, PPP6C and PTGFRN were found to be significantly associated with OS (Fig. 6; **Table S4**)  Genes associated with OS  Click here for additional data file
Genes (45): ACSS1 AK4 ATL2 ATP8A1 BRCA1 CAMK2N2 CDC42BPB CLASP2 CREBRF CTNND2 DPYSL2 ELAVL1 EPC2 FZD3 FZD4 GATAD2B HLF HSDL1 HTR1D IGF2BP1 IGFBP7 ITM2B KPNA4 LASP1 LBH LRP6 LRRC59 MTFR1 NR3C2 PPP2R1B PPP6C PRP4K PTGFRN RALA RBFOX1 RNF38 SATB2 SHE SLC1A2 STIMATE STRIP2 TBX19 TM9SF3 TMOD2 YWHAE

Column: peerj-08-9704-s003.xlsx-interaction_pairs-node1
Caption: further screen the hub target genes. By searching the STRING database, 381 interaction relationships (**Table S3**)  Protein-protein interaction pairs and the degree calculation  Click here for additional data file
Genes (140): ACSL4 AKAP7 AMER1 ANAPC1 API5 ASB13 ATF6 ATL2 ATP8A1 BMPER BRCA1 C11orf87 CACNB2 CAMK2D CASC3 CCND1 CCNJL CDC40 CDK9 CLASP2 CLCN3 COXFA4 CTNND2 CWC25 DPYSL2 DTNA DYRK1A ELAVL1 ELFN2 ELOC ELOVL4 FOXO1 FZD3 FZD4 GATAD2B GGNBP2 GRIN2A GRM4 GSK3B HBEGF HDAC4 HIPK2 HTR1D HTRA1 INSC IPO7 ITM2B JARID2 JAZF1 JMJD6 KAT6A KCNA1 KDM7A KHDRBS3 KIAA0319L KIF6 KLF13 KLF9 LASP1 LRP6 MAP3K1 MAP3K7 MEF2D MYO5A NAA15 NCOA6 NEK7 NFAT5 NKAIN2 NR3C2 NR4A3 NUMB NUP133 PABIR1 PARS2 PDGFRA PELI1 PEX5 PHF2 PHF6 PIP4K2B PJA2 PKHD1 PLXNA2 PLXNA4 POU2F1 PPP1R2 PPP2R1B PPP2R2A PPP3CA PPP6C PPP6R3 PRELID3B PRLR PRP4K PTPN1 PURB QKI RAB14 RAPH1 RASA1 RBFOX1 RELN RETREG1 RIMS3 RNF144A SATB2 SDC4 SEC24A SH2D1A SH3KBP1 SLC16A2 SLC1A2 SLC24A3 SLC2A4 SLC6A6 SMARCC1 SOX11 SP1 SPRED1 STK40 STX12 TAOK1 TFRC TM9SF3 TMED10 TMEM161B TMF1 TRIM37 TRIM9 TRMT1L UBE2O VAPB VGLL3 VTI1A VWA8 WDR82 YLPM1 ZFPM2 ZNF81

Column: peerj-08-9704-s003.xlsx-interaction_pairs-node2
Genes (141): ACSS1 AFF4 ANAPC1 ANKRD40 ANKRD52 ARX ASB13 ATP8A1 BLTP3A BRCA1 CACNB2 CACNG4 CAMK2D CASC3 CCAR2 CCND1 CDC40 CDK9 CERS3 CTNND2 CWC25 CYP7B1 DAZAP1 DCP2 DDX28 DPYSL2 DYRK1A EIF4EBP2 ELAVL1 EPC2 FAM8A1 FOXO1 FZD4 GABBR2 GATAD2B GLRA2 GLS GRIN2A GSK3B H3-3B HBEGF HDAC4 HLF HOXA5 HTR1D IDE IGF2BP1 INSC JARID2 JAZF1 KCNA1 KDELR2 KDM7A KHDRBS3 KIAA0319L KIF6 KLF13 KLF9 KPNA4 LASP1 LBH LRP6 LRRC59 MAP1B MAP3K1 MAP3K7 MAP4K5 MBD2 MEF2D MLEC NAA15 NFAT5 NUFIP2 NUP133 NWD2 PABIR1 PAX9 PDGFRA PELI1 PHF2 PHF6 PJA2 PLXNA2 PLXNA4 POU2F1 PPP1R9A PPP2R1B PPP2R2A PPP3CA PPP6C PPP6R3 PTGER4 PTPN1 QKI RAB14 RALA RASA1 RBFOX1 RELN RETREG1 RHBDL3 RSBN1 SDC4 SEC24A SH3KBP1 SHE SLC1A2 SLC2A4 SLC39A10 SLC5A3 SMARCC1 SOD1 SP1 STK40 STRIP2 STX12 SYNJ2 TAL1 TAOK1 TFRC TM9SF3 TMED10 TMF1 TMOD2 TRAM2 TRIB1 TRIM37 TRIM9 TRMT1L TSN TTBK1 UBE2K UBE2O VAPB VPS26B VTI1A WDR82 YWHAE ZFPM2 ZNF81 ZSWIM6

Column: peerj-08-9704-s003.xlsx-degree-Nodes
Genes (196): ACSL4 ACSS1 AFF4 AKAP7 AMER1 ANAPC1 ANKRD40 ANKRD52 API5 ARX ASB13 ATF6 ATL2 ATP8A1 BLTP3A BMPER BRCA1 C11orf87 CACNB2 CACNG4 CAMK2D CASC3 CCAR2 CCND1 CCNJL CDC40 CDK9 CERS3 CLASP2 CLCN3 COXFA4 CTNND2 CWC25 CYP7B1 DAZAP1 DCP2 DDX28 DPYSL2 DTNA DYRK1A EIF4EBP2 ELAVL1 ELFN2 ELOC ELOVL4 EPC2 FAM8A1 FOXO1 FZD3 FZD4 GABBR2 GATAD2B GGNBP2 GLRA2 GLS GRIN2A GRM4 GSK3B H3-3B HBEGF HDAC4 HIPK2 HLF HOXA5 HTR1D HTRA1 IDE IGF2BP1 INSC IPO7 ITM2B JARID2 JAZF1 JMJD6 KAT6A KCNA1 KDELR2 KDM7A KHDRBS3 KIAA0319L KIF6 KLF13 KLF9 KPNA4 LASP1 LBH LRP6 LRRC59 MAP1B MAP3K1 MAP3K7 MAP4K5 MBD2 MEF2D MLEC MYO5A NAA15 NCOA6 NEK7 NFAT5 NKAIN2 NR3C2 NR4A3 NUFIP2 NUMB NUP133 NWD2 PABIR1 PARS2 PAX9 PDGFRA PELI1 PEX5 PHF2 PHF6 PIP4K2B PJA2 PKHD1 PLXNA2 PLXNA4 POU2F1 PPP1R2 PPP1R9A PPP2R1B PPP2R2A PPP3CA PPP6C PPP6R3 PRELID3B PRLR PRP4K PTGER4 PTPN1 PURB QKI RAB14 RALA RAPH1 RASA1 RBFOX1 RELN RETREG1 RHBDL3 RIMS3 RNF144A RSBN1 SATB2 SDC4 SEC24A SH2D1A SH3KBP1 SHE SLC16A2 SLC1A2 SLC24A3 SLC2A4 SLC39A10 SLC5A3 SLC6A6 SMARCC1 SOD1 SOX11 SP1 SPRED1 STK40 STRIP2 STX12 SYNJ2 TAL1 TAOK1 TFRC TM9SF3 TMED10 TMEM161B TMF1 TMOD2 TRAM2 TRIB1 TRIM37 TRIM9 TRMT1L TSN TTBK1 UBE2K UBE2O VAPB VGLL3 VPS26B VTI1A VWA8 WDR82 YLPM1 YWHAE ZFPM2 ZNF81 ZSWIM6
